Paper: PMC12069986
Source: Rummagene, which extracts columns of genes from supplementary tables. Genes are given as human symbols even where the study used another organism, and not in the table's order.

Column: izaf015_suppl_supplementary_material_s1.xls-MMset-ENSEMBL_ID
Genes (530): A2M, ABCB1, ABLIM2, ABO, ACAA1, ACAA2, ACE2, ACOT2, ACOT7, ACSF2, ADAMTS18, ADAMTSL1, ADCY2, ADD3, ADH5, ADPRM, AGMO, AGPAT4, AGTR1, AKR1C1, ALAS1, ALAS2, ALDH1A1, ALDH1B1, ALG8, AMN, ANG, ANGPT4, ANKH, ANLN, ANPEP, ANXA13, ANXA3, AOC1, APLN, APOC2, AQP11, AQP4, AREG, ARG2, ARHGAP20, ARHGAP35, ARSG, ASNS, ASPG, ASPM, ATG9B, ATP12A, ATP8A1, AUH, AUNIP, AURKA, AURKB, AVIL, B3GALT5, B3GNT5, BCHE, BIRC5, BMP3, BMP8B, BMPER, BORA, BRCA1, BUB1, BUB1B, C15orf62, C1orf226, CA14, CAPG, CASP8, CAT, CCDC107, CCDC198, CCL23, CCN3, CCNA2, CCNB1, CCNB2, CCNF, CDC20, CDC25C, CDC45, CDCA2, CDCA3, CDCA8, CDK1, CDKL1, CDKN3, CEACAM1, CEACAM18, CEMIP, CENPA, CENPE, CENPF, CEP55, CES1, CES2, CGNL1, CHGB, CHP2, CHRDL2, CIMAP1B, CIP2A, CIT, CKAP2, CKAP2L, CLEC2D, CMTM8, CNDP2, CNKSR3, CNTN3, COQ8A, CPB2, CPE, CUBN, CXADR, CYP27A1, CYP2C18, CYP2D6, CYP2E1, CYP2J2, CYP2W1, CYP3A4, CYP3A7-CYP3A51P, CYP4B1, CYP4V2, CYRIA, DAB1, DAPK2, DBF4, DDIAS, DEPDC7, DEPP1, DGKG, DHX58, DIAPH3, DIO2, DLGAP5, DNAJC15, DNASE1L2, DPP10, DPYD, E2F7, ECI1, EDN1, EDN2, EEIG2, EHHADH, EME1, ENPEP, EPHX2, EVX1, EXOC3L4, EYA2, FABP6, FAM111A, FAM117A, FANCI, FAR2, FARP2, FBP1, FBXO36, FCGRT, FDPS, FEN1, FGFRL1, FGL2, FIRRM, FKBP11, FLRT3, FMO2, FMO5, FNDC5, FOXM1, FSTL1, FZD3, GAD2, GALNT15, GAS2L3, GATA4, GBE1, GCH1, GCHFR, GCNT4, GDPD2, GFRA1, GLUL, GNA14, GP1BB, GPD1, GPR137B, GPRC5A, GPT, GPX2, GRAMD1B, GRIN3A, GSDMC, GSDME, GSTP1, GTSE1, GUCA2B, HBA2, HBB, HIF1A, HK2, HKDC1, HMGCS2, HMMR, HOXA10, HOXA13, HOXB13, HOXB3, HOXB4, HOXB5, HOXB6, HOXB7, HOXB8, HOXD10, HOXD11, HOXD3, HOXD4, HOXD8, HOXD9, HPGD, HSBP1L1, HSD17B13, HYI, IDE, IFIT1B, IFIT2, IL18R1, IL33R, IL5RA, INCENP, INF2, INSRR, INTS2, IQGAP2, IQGAP3, ISG15, ISX, ITGAV, ITGB6, KCNK6, KHK, KIF11, KIF14, KIF18B, KIF20A, KIF20B, KIF22, KIF23, KIF27, KIF2C, KIF4A, KIFC1, KNL1, KNSTRN, KNTC1, KRT36, LACC1, LAMA1, LHPP, LPAR5, LPL, LPO, LRAT, LRP8, MAB21L4, MACROD1, MAD2L1, MALRD1, MAOB, MARCKSL1, MARCO, MCM2, MCM3, MCM5, ME3, MELK, MEP1A, MFAP3L, MFSD2A, MIS18BP1, MKI67, MMP10, MMP13, MMP3, MMRN1, MNMIP1, MSMO1, MTFR2, MTHFD2, MTMR7, MYL4, MYL7, MYOF, NAALADL1, NAGS, NCAPD2, NCAPG, NCAPH, NCEH1, NDC80, NEIL3, NEK2, NKAIN1, NOX1, NPC1L1, NR1H4, NRAP, NREP, NT5E, NTS, NUSAP1, NXPE4, OMP, ORM1, OSR2, OTC, PADI2, PARPBP, PBK, PBLD, PC, PCLAF, PCP4, PCSK1, PDXK, PELI3, PHGDH, PHGR1, PHOSPHO1, PIF1, PIMREG, PINK1, PLA1A, PLA2G2A, PLA2G2C, PLA2G2F, PLA2G4F, PLA2G5, PLBD1, PLEK2, PLIN4, PLK1, PLSCR4, PLXNA2, PM20D1, PMM1, PNPLA1, PPARA, PPARGC1A, PPM1J, PRAP1, PRC1, PRDM1, PRDX6, PRIM2, PRKG2, PRLR, PRODH, PRR11, PRR5L, PRSS22, PRSS23, PRSS27, PSAT1, PSTPIP2, PTK6, PTPN5, PTPRO, PTPRR, QDPR, RAB17, RAB31, RAB32, RAB3B, RACGAP1, RAD51, RANBP17, RAPGEF4, RASGRF2, RDH16, REG4, RELN, RESP18, RET, RETSAT, RGS13, RHBDL2, RIPK3, RNASE4, RNF152, RNF183, RNF186, RNF212, RNF32, RRM1, RRM2, RSAD1, S100A11, S100A14, S100A16, S100G, SAPCD2, SARDH, SCD, SCIN, SELENBP1, SERPINE1, SGO1, SGO2, SH2D6, SH2D7, SH3KBP1, SHCBP1, SHISA2, SHISAL1, SI, SIGLEC6, SKA3, SKIL, SLC10A2, SLC13A1, SLC15A1, SLC16A10, SLC16A11, SLC16A9, SLC17A2, SLC18A1, SLC22A4, SLC26A3, SLC27A4, SLC29A4, SLC2A4, SLC2A9, SLC30A10, SLC35D1, SLC35E3, SLC45A3, SLC46A3, SLC47A1, SLC4A2, SLC4A4, SLC51A, SLC51B, SLC52A2, SLC6A20, SLC8A1, SLCO2B1, SMC2, SMIM31, SMOC2, SOAT1, SOCS2, SORCS3, SORD, SOX6, SPAG5, SPARCL1, SPC24, SPC25, SPDL1, SRD5A2, SRGAP3, SSTR1, ST3GAL3, STC2, STK17B, STK32C, STOM, STON1, SULT1A1, SV2C, SVEP1, SYK, SYT2, TACC3, TACR1, TBX3, TCN2, TEAD4, TFRC, THBS4, THOP1, TICRR, TK1, TKFC, TLR2, TLR5, TMEM100, TMEM252, TMEM86A, TMIGD1, TMPRSS2, TMT1B, TNFRSF1B, TNFSF15, TNIP3, TOP2A, TPH1, TPPP, TPX2, TRAIP, TRDMT1, TREH, TRIM59, TRIM6, TRPM5, TRPM6, TSBP1, TSKU, TTC36, TTK, UBE2C, UGDH, UGT1A1, UGT1A6, UGT2B15, UGT8, VAV2, VDAC3, VNN1, VSIG1, WFDC12, WIPF3, XPNPEP2, ZDHHC2, ZMAT4

Column: izaf015_suppl_supplementary_material_s1.xls-MMset-Gene_symbol
Genes (510): A2M, ABLIM2, ABO, ACAA2, ACE2, ACOT2, ACOT7, ACSF2, ADAMTS18, ADAMTSL1, ADCK5, ADCY2, ADD3, ADH5, ADPRM, AGMO, AGPAT4, ALAS1, ALAS2, ALDH1A1, ALDH1B1, ALG8, AMN, ANG, ANGPT4, ANLN, ANPEP, ANXA13, ANXA3, AOC1, APLN, APOC2, AQP11, AQP4, AREG, ARG2, ARHGAP20, ARHGAP35, ARSG, ASF1B, ASNS, ASPG, ASPM, ATG9B, ATP12A, ATP8A1, AUH, AUNIP, AURKA, AURKB, AVIL, B3GALT5, B3GNT5, BCHE, BIRC5, BMP3, BMP8B, BMPER, BORA, BRCA1, BUB1, BUB1B, CAPG, CASP8, CAT, CCDC107, CCDC198, CCN3, CCNA2, CCNB1, CCNB2, CCNF, CDC20, CDC25C, CDC45, CDCA2, CDCA3, CDCA8, CDK1, CDKL1, CDKN3, CEACAM18, CEMIP, CENPA, CENPE, CENPF, CEP55, CGNL1, CHGA, CHGB, CHP2, CHRDL2, CIMAP1B, CIP2A, CIT, CKAP2, CKAP2L, CMTM8, CNDP2, CNKSR3, CNTN3, COQ8A, CPB2, CPE, CUBN, CYP27A1, CYP2E1, CYP2W1, CYP4B1, CYRIA, DAB1, DAPK2, DBF4, DDIAS, DEPDC7, DEPP1, DGKG, DHX58, DIAPH3, DIO2, DLGAP5, DNAJC15, DNASE1L2, DPP10, DPYD, E2F2, E2F7, ECI1, EDN1, EDN2, EEIG2, EHHADH, EME1, ENPEP, EPHX2, EVX1, EXOC3L4, EYA2, FABP6, FAM111A, FAM117A, FANCI, FAR2, FARP2, FBP1, FBXO36, FCGRT, FDPS, FEN1, FGFRL1, FGL2, FKBP11, FLRT3, FMO2, FMO5, FNDC5, FOXM1, FSTL1, FZD3, GAD2, GAL3ST2, GALNT15, GAS2L3, GATA4, GBE1, GCH1, GCHFR, GCNT4, GDPD2, GFRA1, GLUL, GNA14, GP1BB, GPD1, GPR137B, GPRC5A, GPT, GPX2, GRAMD1B, GREM1, GRIN3A, GSDME, GTSE1, GUCA2B, HIF1A, HK2, HKDC1, HMGCS2, HMMR, HOXA10, HOXA13, HOXB13, HOXB3, HOXB4, HOXB5, HOXB6, HOXB7, HOXB8, HOXD10, HOXD11, HOXD3, HOXD4, HOXD8, HOXD9, HPGD, HSBP1L1, HSD17B13, HYI, IDE, IFIT2, IL18R1, IL33R, IL5RA, INCENP, INF2, INSRR, INTS2, IQGAP2, IQGAP3, ISG15, ISX, ITGAV, ITGB6, KBTBD11, KCNK6, KHK, KIF11, KIF14, KIF15, KIF18B, KIF20A, KIF20B, KIF22, KIF23, KIF27, KIF2C, KIF4A, KIFC1, KNL1, KNSTRN, KNTC1, KRT36, LACC1, LAMA1, LHPP, LPAR5, LPL, LPO, LRAT, LRP8, MAB21L4, MACROD1, MAD2L1, MALRD1, MAOB, MARCKSL1, MARCO, MCM2, MCM3, MCM5, ME3, MELK, MEP1A, MFAP3L, MFSD2A, MIS18BP1, MKI67, MMP10, MMP13, MMP3, MMRN1, MNMIP1, MSMO1, MTFR2, MTHFD2, MTMR7, MUC4, MYL4, MYL7, MYOF, NAALADL1, NAGS, NCAPD2, NCAPG, NCAPH, NCEH1, NDC80, NEIL3, NEK2, NEU1, NKAIN1, NOX1, NPC1L1, NR1H4, NRAP, NREP, NT5E, NTS, NUSAP1, NXPE4, OMP, OSR2, OTC, PADI2, PARPBP, PBK, PCLAF, PCP4, PCSK1, PDGFB, PDXK, PELI3, PHGDH, PHGR1, PHOSPHO1, PIF1, PIMREG, PINK1, PLA1A, PLA2G2A, PLA2G2C, PLA2G2F, PLA2G4F, PLA2G5, PLBD1, PLEK2, PLIN4, PLK1, PLSCR4, PLXNA2, PM20D1, PMM1, PNPLA1, PPARA, PPARGC1A, PPM1J, PRAP1, PRC1, PRDM1, PRDX6, PRIM2, PRKG2, PRLR, PRODH, PRR11, PRR5L, PRSS22, PRSS23, PRSS27, PSAT1, PSTPIP2, PTK6, PTPN5, PTPRO, PTPRR, QDPR, RAB17, RAB31, RAB32, RAB3B, RACGAP1, RAD51, RANBP17, RAPGEF4, RASGRF2, RDH16, REG4, RELN, RESP18, RET, RETSAT, RGS13, RHBDL2, RIPK3, RNASE4, RNF152, RNF183, RNF186, RNF212, RNF32, RRM1, RRM2, RSAD1, S100A11, S100A14, S100A16, S100G, SAPCD2, SARDH, SCD5, SCIN, SCT, SELENBP1, SERPINE1, SGO1, SH2D6, SH2D7, SH3KBP1, SHCBP1, SHISA2, SHISAL1, SKA1, SKA3, SKIL, SLC10A2, SLC13A1, SLC15A1, SLC16A10, SLC16A11, SLC16A9, SLC17A2, SLC18A1, SLC22A4, SLC26A3, SLC27A4, SLC29A4, SLC2A4, SLC2A9, SLC30A10, SLC35D1, SLC35E3, SLC45A3, SLC46A3, SLC47A1, SLC4A2, SLC4A4, SLC51A, SLC51B, SLC52A2, SLC8A1, SLCO2B1, SMC2, SMIM31, SMOC2, SOAT1, SOCS2, SORCS3, SORD, SOX6, SPAG5, SPARCL1, SPC24, SPC25, SPDL1, SRD5A2, SRGAP3, SSTR1, ST3GAL3, STC2, STK17B, STK32C, STOM, STON1, SULT1A1, SV2C, SVEP1, SYK, SYT2, TACC3, TACR1, TBX3, TCF19, TCN2, TEAD4, TFRC, THBS4, THOP1, TICRR, TK1, TKFC, TLR2, TLR5, TMEM100, TMEM252, TMEM86A, TMIGD1, TMPRSS2, TMT1B, TNF, TNFRSF1B, TNFSF15, TNIP3, TOP2A, TPH1, TPPP, TPX2, TRAIP, TRDMT1, TREH, TRIM15, TRIM40, TRIM59, TRIM6, TRPM5, TRPM6, TSKU, TTC36, TTK, UBE2C, UGDH, UGT1A1, VAV2, VDAC3, VNN1, VSIG1, WFDC12, WIPF3, XPNPEP2, ZDHHC2, ZMAT4

Column: izaf015_suppl_supplementary_material_s1.xls-COLset-ENSEMBL_ID; izaf015_suppl_supplementary_material_s1.xls-COLset-Gene_symbol
Genes (124): ABCB1, ACSF2, ADAMTS18, AGPAT4, ANKH, APLN, ARG2, ARSG, ASPG, ATP12A, ATP8A1, AUH, AVIL, B3GNT5, BMP3, BMP8B, C1orf226, CDKL1, CEMIP, CEP55, CES2, CHP2, CHRDL2, CIMAP1B, CNKSR3, CNTN3, CXADR, CYP27A1, CYP2D6, CYRIA, DAB1, DGKG, DIO2, EDN1, EPHX2, FCGRT, FKBP11, FMO5, FSTL1, FZD3, GALNT15, GAS2L3, GPR137B, GSDMC, GSDME, GUCA2B, HIF1A, HMGCS2, HOXB5, HOXD3, HPGD, HSBP1L1, HSD17B13, IFIT2, IL18R1, IL33R, ISX, LPL, LRP8, MAB21L4, MACROD1, MARCO, ME3, MEP1A, MMP10, MMP3, MMRN1, MTHFD2, MYL4, NT5E, NXPE4, ORM1, OSR2, PADI2, PBLD, PCSK1, PELI3, PHGDH, PHGR1, PHOSPHO1, PIF1, PLA1A, PLIN4, PMM1, PPARGC1A, PRDX6, PRKG2, PSAT1, PTPRR, RAB17, RAB31, RAPGEF4, RASGRF2, REG4, RELN, RETSAT, RNF152, RRM2, SCD, SCIN, SELENBP1, SERPINE1, SHCBP1, SLC10A2, SLC16A9, SLC18A1, SLC26A3, SLC4A4, SLC51B, SLC6A20, SLC8A1, SMOC2, SPARCL1, STC2, STOM, STON1, SULT1A1, TACR1, TLR2, TNFRSF1B, TNIP3, TRPM6, UGT1A1, VSIG1

Column: izaf015_suppl_supplementary_material_s1.xls-HABset-ENSEMBL_ID; izaf015_suppl_supplementary_material_s1.xls-HABset-Gene_symbol
Genes (89): ADAMTS4, ADGRF1, AGT, ANGPTL4, APOBEC3A, AQP8, AQP9, BEAN1, C2CD4A, C4BPA, CA2, CCN4, CD177, CD274, CD300E, CHP2, CKB, CLDN1, CLEC4D, CLEC5A, CMTM2, CSF2, CSF3, CSF3R, CXCL10, CXCL11, CXCL6, CXCL8, CXCR1, CXCR2, ENKUR, FABP1, FCGR3B, FCN3, FOSL1, FPR1, FPR2, GAL, GLT1D1, GPR84, GUCA2A, GUCA2B, HCAR2, HCAR3, HMGCS2, HP, IFNG, IL11, IL1A, IL1B, IL6, INHBA, KCNJ15, KRT6A, KRT6B, LYPD1, MCEMP1, MMP1, MMP10, MMP3, NFE2, OSM, PCK1, PLAU, PROK2, REG1A, S100A12, S100A8, S100A9, SAA2, SAA4, SACK1A, SELE, SFRP2, SLC11A1, SLC26A2, SLC26A3, SLC6A14, SPRR1B, SPRR3, STC1, TCN1, TMEM72, TNIP3, TREM1, TRPM6, UGT1A8, VSIG1, VSTM2A

Column: izaf015_suppl_supplementary_material_s1.xls-HABset_DEGs_in_MON-ENSEMBL_ID; izaf015_suppl_supplementary_material_s1.xls-HABset_DEGs_in_MON-Gene_symbol
Genes (41): AQP8, CA2, CD177, CD274, CKB, CLEC4D, CLEC5A, CMTM2, CXCL10, CXCL11, CXCL6, CXCL8, CXCR1, CXCR2, FCGR3B, FOSL1, FPR1, FPR2, GLDN, GLT1D1, GPR84, HP, IGSF9, IL1A, IL1B, IL6, INHBA, KCNJ15, MCEMP1, NFE2, OSM, PLAU, PPBP, PROK2, S100A12, S100A8, S100A9, SLC26A2, TCN1, TRPM6, USP2

Column: izaf015_suppl_supplementary_material_s1.xls-MONset-ENSEMBL_ID; izaf015_suppl_supplementary_material_s1.xls-MONset-Gene_symbol
Genes (48): ABCB1, ARG2, ARSG, AUH, AVIL, B3GNT5, CDKL1, CEP55, CES2, CYRIA, DGKG, EDN1, FMO5, FZD3, GAS2L3, HIF1A, HSBP1L1, IL18R1, LPL, LRP8, MMRN1, MTHFD2, ORM1, PADI2, PBLD, PELI3, PHGDH, PHOSPHO1, PIF1, PLA1A, PPARGC1A, PSAT1, RAB17, RAB31, RASGRF2, RETSAT, RNF152, RRM2, SCD, SCIN, SELENBP1, SERPINE1, SHCBP1, SLC18A1, STON1, SULT1A1, TNFRSF1B, TRPM6

Column: izaf015_suppl_supplementary_material_s1.xls-BLDset-ENSEMBL_ID; izaf015_suppl_supplementary_material_s1.xls-BLDset-Gene_symbol
Genes (32): AVIL, CD177, CD274, CXCL10, CXCL11, CXCL6, CXCL8, CXCR1, CXCR2, EDN1, FOSL1, FPR2, FZD3, GAS2L3, HP, IL1A, IL1B, IL6, INHBA, LRP8, OSM, PADI2, PBLD, PHGDH, PIF1, PLAU, PPARGC1A, PROK2, RASGRF2, SLC18A1, STON1, SULT1A1

Column: izaf015_suppl_supplementary_material_s2.xls-MMset_enrichment-Genes
Genes (160): ABO, ACAA2, ACOT2, ACOT7, ACSF2, ADCY2, ADH5, ADPRM, AGMO, AGPAT4, ALAS1, ALAS2, ALDH1A1, ALDH1B1, AMN, AOC1, APOC2, ARG2, ARSG, ASNS, ASPG, AUH, AURKA, AURKB, B3GALT5, BCHE, BIRC5, BORA, BRCA1, BUB1, BUB1B, CCNA2, CCNB1, CCNB2, CDC20, CDC25C, CDC45, CDCA8, CDK1, CEMIP, CENPA, CENPE, CENPF, CNDP2, CUBN, CYP27A1, CYP2E1, CYP2W1, CYP4B1, DBF4, DIO2, DPYD, E2F2, ECI1, EHHADH, EPHX2, FABP6, FAR2, FBP1, FDPS, FEN1, FMO2, FOXM1, GBE1, GCH1, GCHFR, GLUL, GNA14, GPD1, GPT, GPX2, GTSE1, HK2, HMGCS2, HMMR, HPGD, HSD17B13, INCENP, KHK, KIF20A, KIF23, KIF2C, KNL1, KNTC1, LHPP, LPL, LRAT, LRP8, MAD2L1, MAOB, MCM2, MCM3, MCM5, ME3, MFSD2A, MIS18BP1, MSMO1, MTHFD2, MTMR7, NAGS, NCAPD2, NCAPG, NCAPH, NDC80, NEK2, NEU1, NR1H4, NT5E, OTC, PDXK, PHGDH, PHOSPHO1, PIF1, PLA1A, PLA2G2A, PLA2G2F, PLA2G4F, PLA2G5, PLBD1, PLK1, PM20D1, PPARA, PPARGC1A, PRIM2, PRKG2, PRODH, PSAT1, PTK6, QDPR, RAD51, RAPGEF4, RETSAT, RRM1, RRM2, SARDH, SCD5, SGO1, SKA1, SLC10A2, SLC35D1, SLC52A2, SLCO2B1, SMC2, SORD, SPC24, SPC25, SPDL1, SRD5A2, ST3GAL3, SULT1A1, TCN2, TK1, TKFC, TOP2A, TPH1, TPX2, UBE2C, UGDH, UGT1A1, VNN1

Column: izaf015_suppl_supplementary_material_s2.xls-COLset_enrichment-Genes
Genes (46): ABCB1, ACSF2, AGPAT4, ANKH, ARG2, ARSG, ASPG, ATP12A, ATP8A1, AUH, B3GNT5, CEMIP, CES2, CYP27A1, CYP2D6, DIO2, EPHX2, HMGCS2, HPGD, HSD17B13, LPL, LRP8, ME3, MTHFD2, NT5E, PHGDH, PHOSPHO1, PLA1A, PPARGC1A, PRDX6, PRKG2, PSAT1, RAPGEF4, RETSAT, RRM2, SCD, SLC10A2, SLC18A1, SLC26A3, SLC4A4, SLC6A20, SLC8A1, STOM, SULT1A1, TRPM6, UGT1A1

Column: izaf015_suppl_supplementary_material_s2.xls-HABset_enrichment-Genes
Genes (41): AGT, C4BPA, CD177, CD274, CD300E, CLEC4D, CLEC5A, CSF2, CSF3, CSF3R, CXCL10, CXCL11, CXCL6, CXCL8, CXCR1, CXCR2, FCGR3B, FCN3, FOSL1, FPR1, FPR2, GAL, GPR84, HP, IFNG, IL11, IL1A, IL1B, IL6, MCEMP1, MMP1, MMP3, OSM, PLAU, PROK2, S100A12, S100A8, S100A9, SLC11A1, TCN1, TREM1

Column: izaf015_suppl_supplementary_material_s2.xls-MONset_enrichment-Genes
Genes (17): ABCB1, ARG2, ARSG, AUH, CES2, LPL, LRP8, MTHFD2, PHGDH, PHOSPHO1, PLA1A, PPARGC1A, PSAT1, RETSAT, RRM2, SCD, SULT1A1

Column: izaf015_suppl_supplementary_material_s3.xls-GeneCards_complex_I_related_genes-ENSEMBL_ID
Genes (155): ACAD9, AGER, AIFM1, AIFM3, AKT1, ATF4, ATP13A1, ATP5F1A, BAX, BCAP31, BCL2, BCL2L2, BCS1L, BDNF, BSG, CFTR, CHEK2, COA1, COPA, COXFA4, DAP3, DMAC1, DMAC2, DNAJA3, DNAJC30, DYSF, ECSIT, EGFR, EIF2A, EIF2AK3, ERCC6, FBXO7, FOXQ1, FOXRED1, GFER, GLRX2, GORAB, GZMA, HIF1A, HMGB1, HTT, IDH1, IFT57, ISCA2, KRAS, LDHA, LILRB1, LYRM2, MAPK7, MAPKAPK2, MDM2, MEF2D, MR1, MRPS18C, MRS2, MT2A, MTFMT, MTHFR, NARS2, NDUFA1, NDUFA10, NDUFA11, NDUFA12, NDUFA13, NDUFA2, NDUFA3, NDUFA5, NDUFA6, NDUFA7, NDUFA8, NDUFA9, NDUFAB1, NDUFAF1, NDUFAF2, NDUFAF3, NDUFAF4, NDUFAF5, NDUFAF6, NDUFAF7, NDUFAF8, NDUFB1, NDUFB10, NDUFB11, NDUFB2, NDUFB3, NDUFB4, NDUFB5, NDUFB6, NDUFB7, NDUFB8, NDUFB9, NDUFC1, NDUFC2, NDUFS1, NDUFS2, NDUFS3, NDUFS4, NDUFS5, NDUFS6, NDUFS7, NDUFS8, NDUFV1, NDUFV2, NDUFV3, NFU1, NLRP3, NOX4, NRBF2, NUBPL, OGG1, OPA1, OXA1L, PARK7, PIK3C3, PINK1, POLG, PPARGC1A, PRDX3, PRDX5, PRKAA1, PRKCQ, RAB18, RAB3GAP2, RECQL4, RIPK1, RIPK3, SFXN4, SIRT3, SIRT5, SLIRP, SMAD4, SNCA, SRC, SRGAP2, STAT3, STK11, STXBP1, TAFAZZIN, TARDBP, TERT, TIMM21, TIMMDC1, TMEM126A, TMEM126B, TMEM186, TMEM242, TMEM70, TNF, TOMM40, TP53, UPF1, VMA12, VMA22, VPS35, YWHAH

Column: izaf015_suppl_supplementary_material_s3.xls-GeneCards_complex_I_related_genes-Gene_symbol
Genes (161): ACAD9, AGER, AIFM1, AIFM3, AKT1, ATF4, ATP13A1, ATP5F1A, BAX, BCAP31, BCL2, BCL2L2, BCS1L, BDNF, BSG, CFTR, CHEK2, COA1, COPA, COXFA4, DAP3, DMAC1, DMAC2, DNAJA3, DNAJC30, DYSF, ECSIT, EGFR, EIF2A, EIF2AK3, ERCC6, FBXO7, FOXQ1, FOXRED1, GFER, GLRX2, GORAB, GZMA, HIF1A, HMGB1, HTT, IDH1, IFT57, ISCA2, KRAS, LDHA, LILRB1, LYRM2, MAPK7, MAPKAPK2, MDM2, MEF2D, MR1, MRPS18C, MRS2, MT-ND1, MT-ND2, MT-ND3, MT-ND4, MT-ND4L, MT-ND5, MT-ND6, MT2A, MTFMT, MTHFR, NARS2, NDUFA1, NDUFA10, NDUFA11, NDUFA12, NDUFA13, NDUFA2, NDUFA3, NDUFA5, NDUFA6, NDUFA7, NDUFA8, NDUFA9, NDUFAB1, NDUFAF1, NDUFAF2, NDUFAF3, NDUFAF4, NDUFAF5, NDUFAF6, NDUFAF7, NDUFAF8, NDUFB1, NDUFB10, NDUFB11, NDUFB2, NDUFB3, NDUFB4, NDUFB5, NDUFB6, NDUFB7, NDUFB8, NDUFB9, NDUFC1, NDUFC2, NDUFS1, NDUFS2, NDUFS3, NDUFS4, NDUFS5, NDUFS6, NDUFS7, NDUFS8, NDUFV1, NDUFV2, NDUFV3, NFU1, NLRP3, NOX4, NRBF2, NUBPL, OGG1, OPA1, OXA1L, PARK7, PIK3C3, PINK1, POLG, PPARGC1A, PRDX3, PRDX5, PRKAA1, PRKCQ, RAB18, RAB3GAP2, RECQL4, RIPK1, RIPK3, SFXN4, SIRT3, SIRT5, SLIRP, SMAD4, SNCA, SRC, SRGAP2, STAT3, STK11, STXBP1, TARDBP, TERT, TIMM21, TIMMDC1, TMEM126A, TMEM126B, TMEM186, TMEM242, TMEM70, TNF, TOMM40, TP53, UPF1, VMA12, VMA22, VPS35, YWHAH

Column: izaf015_suppl_supplementary_material_s3.xls-GeneCards_complex_I_DEGs_in_COL-ENSEMBL_ID
Genes (18): AIFM3, BDNF, BSG, CFTR, DYSF, FOXQ1, HIF1A, IFT57, LILRB1, NLRP3, NOX4, PPARGC1A, PRKCQ, SNCA, SRGAP2, STXBP1, TERT, TNF

Column: izaf015_suppl_supplementary_material_s3.xls-GeneCards_complex_I_DEGs_in_COL-Gene_symbol
Genes (23): AIFM3, BDNF, BSG, CFTR, DYSF, FOXQ1, HIF1A, IFT57, LILRB1, MT-ND2, MT-ND3, MT-ND4, MT-ND4L, MT-ND5, NLRP3, NOX4, PPARGC1A, PRKCQ, SNCA, SRGAP2, STXBP1, TERT, TNF

Column: izaf015_suppl_supplementary_material_s3.xls-GeneCards_complex_I_DEGs_in_MON-ENSEMBL_ID
Genes (81): ACAD9, AGER, AIFM1, ATF4, BCL2, BCL2L2, BCS1L, CHEK2, DMAC1, DMAC2, DNAJA3, DYSF, EIF2AK3, FBXO7, FOXRED1, GLRX2, GORAB, GZMA, HIF1A, HMGB1, HTT, IDH1, ISCA2, KRAS, LILRB1, MAPK7, MAPKAPK2, MEF2D, MR1, MRPS18C, MRS2, MTFMT, MTHFR, NARS2, NDUFA12, NDUFA3, NDUFA5, NDUFA8, NDUFAF1, NDUFAF2, NDUFAF3, NDUFAF5, NDUFAF8, NDUFB1, NDUFB2, NDUFB3, NDUFB5, NDUFB6, NDUFC1, NDUFS4, NDUFV2, NFU1, NLRP3, NUBPL, OGG1, OPA1, PARK7, PINK1, POLG, PPARGC1A, PRDX3, PRDX5, RECQL4, RIPK1, RIPK3, SFXN4, SIRT5, SLIRP, SMAD4, SNCA, SRC, TIMM21, TIMMDC1, TMEM126B, TMEM186, TMEM242, TMEM70, TP53, UPF1, VPS35, YWHAH

Column: izaf015_suppl_supplementary_material_s3.xls-GeneCards_complex_I_DEGs_in_MON-Gene_symbol
Genes (80): ACAD9, AGER, AIFM1, ATF4, BCL2, BCL2L2, BCS1L, CHEK2, DMAC1, DMAC2, DNAJA3, EIF2AK3, FBXO7, FOXRED1, GLRX2, GORAB, GZMA, HIF1A, HMGB1, HTT, IDH1, ISCA2, KRAS, LILRB1, MAPK7, MAPKAPK2, MEF2D, MR1, MRPS18C, MRS2, MTFMT, MTHFR, NARS2, NDUFA12, NDUFA3, NDUFA5, NDUFA8, NDUFAF1, NDUFAF2, NDUFAF3, NDUFAF5, NDUFAF8, NDUFB1, NDUFB2, NDUFB3, NDUFB5, NDUFB6, NDUFC1, NDUFS4, NDUFV2, NFU1, NLRP3, NUBPL, OGG1, OPA1, PARK7, PINK1, POLG, PPARGC1A, PRDX3, PRDX5, RECQL4, RIPK1, RIPK3, SFXN4, SIRT5, SLIRP, SMAD4, SNCA, SRC, TIMM21, TIMMDC1, TMEM126B, TMEM186, TMEM242, TMEM70, TP53, UPF1, VPS35, YWHAH
